Source: Rummagene, which extracts columns of genes from supplementary tables. Genes are given as human symbols even where the study used another organism, and not in the table's order.

Genes (82): AKAP8, ANAPC10, ANAPC11, ANAPC4, ANAPC5, ANLN, ATM, AURKA, BIRC5, BRSK1, BUB1, BUB1B, CCNA2, CD28, CDC16, CDC23, CDC25B, CDC25C, CDC27, CDCA5, CDK13, CDKN2B, CENPE, CETN1, CHFR, CHMP1A, CIT, CLIP1, DCTN2, DCTN3, DDX11, EGF, EPGN, EREG, ESPL1, GML, KIF11, KIF15, KIF22, KIF25, KIF2C, KNTC1, MAD2L1, MAD2L2, NBN, NCAPH, NDC80, NEK2, NEK6, NOLC1, NPM2, NUMA1, NUSAP1, PAM, PBRM1, PCBP4, PDS5B, PIN1, PKMYT1, PLK1, PML, PPP5C, PRMT5, RAD17, RAN, RCC1, RINT1, SMC1A, SMC3, SMC4, SUGT1, TARDBP, TGFA, TGFB1, TPX2, TRIAP1, TTK, TTN, UBE2C, ZNRD2, ZW10, ZWINT
Column: pwac057_suppl_supplementary_table_s4.xlsx-Gene_sets-Unnamed_6
Caption: and Klinefelter syndrome (XXY syndrome; smaller testis/lower testosterone levels) change during aging (Fig. 3F; **Table S4**)  Click here for additional data file

Genes (116): ACD, ATM, ATR, BLM, BRCA1, BRCA2, CDK2, CDK4, DIDO1, DMC1, FKBP6, H2AB1, H2AC14, H2AC20, H2AC4, H2AC6, H2AC7, H2AC8, H2AJ, H2AX, H2AZ1, H2AZ2, H2BC1, H2BC10, H2BC11, H2BC12, H2BC12L, H2BC13, H2BC14, H2BC15, H2BC17, H2BC21, H2BC26, H2BC3, H2BC4, H2BC5, H2BC6, H2BC7, H2BC8, H2BC9, H3-3A, H3-3B, H3-4, H3C1, H3C10, H3C11, H3C12, H3C13, H3C14, H3C15, H3C2, H3C3, H3C4, H3C6, H3C7, H3C8, H4C1, H4C11, H4C12, H4C13, H4C14, H4C15, H4C2, H4C3, H4C4, H4C5, H4C6, H4C8, H4C9, HSPA2, LMNA, LMNB1, MLH1, MLH3, MND1, MRE11, MSH4, MSH5, NBN, POT1, PRDM9, PSMC3IP, RAD21, RAD50, RAD51, RAD51C, RBBP8, REC8, RPA1, RPA2, RPA3, SMC1A, SMC1B, SMC3, SPO11, STAG1, STAG2, STAG3, SUN1, SUN2, SYCE1, SYCE2, SYCE3, SYCP1, SYCP2, SYCP3, SYNE1, SYNE2, TERF1, TERF2, TERF2IP, TEX12, TEX15, TINF2, TOP3A, UBE2I
Column: pwac057_suppl_supplementary_table_s4.xlsx-Gene_sets-Unnamed_7
Caption: and Klinefelter syndrome (XXY syndrome; smaller testis/lower testosterone levels) change during aging (Fig. 3F; **Table S4**)  Click here for additional data file

Genes (180): ABHD2, ACRBP, ACTL7A, ACTL9, ADAD1, AFF4, ARMC12, ARMC2, BAX, BBS2, BBS4, BRIP1, BSPH1, CABYR, CATSPER2, CATSPER3, CATSPER4, CATSPERD, CATSPERZ, CCDC136, CCDC42, CCDC63, CCNB1IP1, CCR6, CDYL, CEP131, CEP57, CFAP157, CFAP206, CFAP43, CFAP44, CFAP47, CFAP58, CFAP65, CFAP69, CFAP97D1, CFTR, CHD5, CIB1, DDX25, DEFB1, DHH, DLD, DMC1, DMRTC2, DNAH1, DPY19L2, DRC7, DRC9, DZIP1, EFCAB9, EHMT2, ELSPBP1, FABP9, FAM9A, FAM9B, FAM9C, FANCG, FNDC3A, FSCN3, FSIP2, GALNTL5, GK2, H1-7, H2BC1, H3-3A, H3-3B, HMGB2, HOOK1, HSPA2, IFT56, ING2, IQCF1, JAM2, JAM3, KDM3A, KIT, KLC3, KLHL10, KNL1, MAST2, MEIG1, MEIOC, MKKS, MNS1, NECTIN2, NECTIN3, NEURL1, NME5, NPHP1, NSUN2, OCA2, ODF2, OSBP2, PACRG, PAEP, PAFAH1B1, PANK2, PCSK4, PDILT, PITHD1, PIWIL1, PLA2G3, PLD6, PRKACA, PRM2, PSME4, PTCHD3, PYGO1, PYGO2, QKI, RAN, REC8, RFX2, RHBDD1, RIMBP3, RIMBP3B, RIMBP3C, RNF17, RNF8, ROPN1, ROPN1B, ROPN1L, RSPH1, RSPH6A, SBF1, SELENOF, SEMG1, SEMG2, SEPTIN14, SEPTIN4, SIX5, SLC22A14, SLC26A3, SLC26A6, SLC26A8, SLIRP, SMARCA2, SOX30, SPACA1, SPAG16, SPAG6, SPANXB1, SPEF2, SPEM1, SPINK1, SPINK2, SPO11, SRPK1, STRBP, SUN5, SYCP1, SYCP3, TARBP2, TBC1D20, TBC1D21, TBPL1, TCP11, TCP11X1, TDRD5, TMEM119, TMF1, TNP1, TNP2, TOPAZ1, TPGS1, TRIP13, TSSK1B, TSSK2, TSSK4, TSSK6, TTC12, TTC21A, TTLL1, UBE2B, UBE2J1, YTHDC2, ZMYND15, ZPBP, ZPBP2
Column: pwac057_suppl_supplementary_table_s4.xlsx-Gene_sets-Unnamed_8
Caption: and Klinefelter syndrome (XXY syndrome; smaller testis/lower testosterone levels) change during aging (Fig. 3F; **Table S4**)  Click here for additional data file

Genes (408): ABCC4, ABLIM1, ABLIM3, ACTR2, ACTR3, ADAMTS16, AHI1, AKAP4, ALPK1, ARF4, ARHGAP35, ARL13A, ARL13B, ARL3, ARL6, ARMC12, ARMC2, ARMC9, ASAP1, ATAT1, ATG3, ATG5, ATMIN, ATP6V0D1, ATP6V1D, ATXN10, AVIL, B9D1, B9D2, BBIP1, BBOF1, BBS1, BBS10, BBS12, BBS2, BBS4, BBS5, BBS7, BBS9, C2CD3, CATIP, CBY1, CC2D2A, CC2D2B, CCDC13, CCDC28B, CCDC32, CCDC39, CCDC40, CCDC57, CCDC63, CCDC66, CCDC88A, CCNO, CCP110, CDC14A, CDC14B, CDC14C, CDK10, CDKL1, CDKL5, CELSR2, CEP120, CEP126, CEP131, CEP135, CEP162, CEP164, CEP19, CEP20, CEP250, CEP290, CEP350, CEP41, CEP70, CEP78, CEP83, CEP89, CEP97, CFAP100, CFAP126, CFAP157, CFAP161, CFAP184, CFAP20, CFAP206, CFAP221, CFAP263, CFAP298, CFAP410, CFAP43, CFAP44, CFAP46, CFAP47, CFAP52, CFAP53, CFAP54, CFAP58, CFAP61, CFAP65, CFAP69, CFAP70, CFAP73, CFAP74, CFAP91, CFAP97D1, CIBAR1, CIBAR2, CILK1, CIMAP3, CLCN4, CNTROB, CPAP, CPLANE1, CPLANE2, CROCC, CSNK1D, CYLD, DAW1, DCDC2, DCTN1, DCX, DISC1, DNAAF1, DNAAF10, DNAAF11, DNAAF19, DNAAF2, DNAAF3, DNAAF4, DNAAF5, DNAAF6, DNAAF8, DNAH1, DNAH17, DNAH2, DNAH5, DNAH7, DNAH8, DNAI1, DNAI2, DNAI3, DNAI4, DNAJB13, DNAL1, DNM2, DRC1, DRC2, DRC4, DRC7, DRC9, DTNBP1, DYNC2H1, DYNC2I1, DYNC2I2, DYNC2LI1, DYNLL1, DYNLL2, DYNLT2B, DZIP1, DZIP1L, E2F4, EHD1, EHD2, EHD3, EHD4, ENO4, ENTR1, EVI5, EVI5L, EXOC4, EXOC5, FAM149B1, FAM161A, FAM161B, FBF1, FHDC1, FLNA, FNBP1L, FOXJ1, FSIP2, FUZ, GALNT11, GBF1, GDI2, GFY, GK2, GMNC, GORAB, GSK3B, GSN, HAP1, HDAC6, HOATZ, HTT, HYDIN, HYLS1, IFT122, IFT140, IFT172, IFT20, IFT25, IFT27, IFT38, IFT43, IFT46, IFT52, IFT54, IFT56, IFT57, IFT70A, IFT74, IFT80, IFT81, IFT88, INTU, IQCB1, IQUB, JHY, KCNJ10, KCNQ1, KCTD17, KIAA0586, KIF19, KIF24, KIF27, KIF3A, KIF3B, KIFAP3, KLC3, LAMA5, LCA5, LCA5L, LIMK2, LRGUK, LRRC49, MACIR, MAK, MAP4, MAPK15, MAPRE1, MARK4, MCIDAS, MEIG1, MKKS, MKS1, MNS1, MPHOSPH9, NECTIN2, NEK1, NEURL1, NHERF1, NME5, NME8, NOTCH1, NOTO, NPHP3, NUDCD3, OCRL, ODAD1, ODAD2, ODAD3, ODAD4, ODF2, ODF2L, OFD1, ONECUT1, ONECUT2, PARVA, PCM1, PCNT, PIBF1, PKD2, PKHD1, PLA2G3, PLK4, POC1A, POC1B, PPP1R35, PTPDC1, PTPN23, RAB17, RAB1A, RAB23, RAB3IP, RAB8A, RAB8B, RABEP2, RABGAP1, RABL2B, RFX2, RFX3, RFX4, RILP, RILPL1, RILPL2, RO60, ROPN1, ROPN1B, RP1, RP1L1, RP2, RPGR, RPGRIP1, RPGRIP1L, RSPH1, RSPH4A, RSPH6A, RSPH9, RTTN, SAXO1, SCLT1, SDCCAG8, SEPTIN2, SEPTIN6, SEPTIN7, SEPTIN9, SGSM3, SNAP29, SNX10, SPAG1, SPAG16, SPAG17, SPAG6, SPATA6, SPEF1, SPEF2, SSNA1, SSX2IP, STK36, SYNE2, TAPT1, TBC1D1, TBC1D10A, TBC1D10B, TBC1D10C, TBC1D13, TBC1D14, TBC1D15, TBC1D16, TBC1D17, TBC1D19, TBC1D2, TBC1D20, TBC1D21, TBC1D22A, TBC1D22B, TBC1D24, TBC1D2B, TBC1D3, TBC1D30, TBC1D32, TBC1D5, TBC1D7, TBC1D8, TBC1D9B, TCHP, TCTN1, TCTN2, TCTN3, TEKT1, TEKT2, TEKT3, TEKT4, TEKT5, TESK1, TMEM107, TMEM138, TMEM17, TMEM216, TMEM231, TMEM237, TMEM250, TMEM67, TMEM80, TOGARAM1, TPGS1, TRAPPC14, TSGA10IP, TTBK2, TTC12, TTC17, TTC21A, TTC21B, TTC29, TTC36, TTC39C, TTC8, TTLL1, TTLL3, TTLL8, TUB, TXNDC15, UBE2B, UBXN10, UNC119B, USP6NL, VANGL2, VDAC3, WDPCP, WDR11, WDR19, WDR35, WDR90, WRAP73, WWTR1, YAP1, ZMYND10
Column: pwac057_suppl_supplementary_table_s4.xlsx-Gene_sets-Unnamed_9
Caption: and Klinefelter syndrome (XXY syndrome; smaller testis/lower testosterone levels) change during aging (Fig. 3F; **Table S4**)  Click here for additional data file

Genes (79): ALG9, ARMC2, BICC1, BRDT, CATIP, CATSPER1, CATSPER2, CCDC39, CCDC40, CCNO, CEP112, CFAP221, CFAP298, CFAP300, CFAP410, CFAP47, CFAP58, CFAP65, CFAP69, CFAP70, CFAP91, DNAAF1, DNAAF11, DNAAF19, DNAAF2, DNAAF3, DNAAF4, DNAAF5, DNAAF6, DNAH1, DNAH10, DNAH11, DNAH17, DNAH2, DNAH5, DNAH8, DNAH9, DNAI1, DNAI2, DNAJB11, DNAJB13, DNAL1, DRC1, DRC2, DRC4, DZIP1, FOXJ1, GANAB, GAS2L2, GBA2, HNF1B, HYDIN, KLHL10, LRRC56, MCIDAS, NEK10, NME8, ODAD1, ODAD2, ODAD3, ODAD4, OFD1, PKD1, PKD2, PMFBP1, RPGR, RSPH1, RSPH3, RSPH4A, RSPH9, SPAG1, SPAG17, SPEF2, STK36, STRC, SUN5, TTC12, TTC29, ZMYND10
Column: pwac057_suppl_supplementary_table_s4.xlsx-Gene_sets-Unnamed_10
Caption: and Klinefelter syndrome (XXY syndrome; smaller testis/lower testosterone levels) change during aging (Fig. 3F; **Table S4**)  Click here for additional data file

Genes (43): ACTL7A, ACTL9, ACTRT1, ACTRT2, ACTRT3, AFG2A, AFG2B, CAPZA3, CAPZB, CCIN, CYLC1, FABP9, GSTO2, SPACA1, SPACA3, SPACA6, SPACA7, SPACA9, SPATA1, SPATA16, SPATA17, SPATA18, SPATA19, SPATA2, SPATA20, SPATA21, SPATA22, SPATA25, SPATA2L, SPATA3, SPATA31D1, SPATA31E1, SPATA32, SPATA33, SPATA4, SPATA45, SPATA46, SPATA6, SPATA6L, SPATA7, SPATA9, SPMIP7, WBP2NL
Column: pwac057_suppl_supplementary_table_s4.xlsx-Gene_sets-Unnamed_11
Caption: and Klinefelter syndrome (XXY syndrome; smaller testis/lower testosterone levels) change during aging (Fig. 3F; **Table S4**)  Click here for additional data file

Genes (169): ACTB, ACTG1, ACTN1, ACTN4, ACTR2, ACTR3, ACTR3B, ACTR3C, AFDN, AMOT, AMOTL1, AMOTL2, ARHGAP17, ARHGEF18, ARHGEF2, ARPC1A, ARPC1B, ARPC2, ARPC3, ARPC4, ARPC5, ARPC5L, CACNA1D, CCND1, CD1A, CD1B, CD1C, CD1D, CD1E, CDC42, CDK4, CFTR, CGN, CGNL1, CLDN1, CLDN10, CLDN11, CLDN14, CLDN15, CLDN16, CLDN17, CLDN18, CLDN19, CLDN2, CLDN20, CLDN22, CLDN23, CLDN24, CLDN25, CLDN3, CLDN34, CLDN4, CLDN5, CLDN6, CLDN7, CLDN8, CLDN9, CRB3, CTTN, DLG1, DLG2, DLG3, EPB41L4B, ERBB2, EZR, F11R, GATA4, HCLS1, HSPA4, IGSF5, ITGB1, JAM2, JAM3, JUN, LLGL1, LLGL2, MAGI1, MAP2K7, MAP3K1, MAP3K5, MAPK10, MAPK8, MAPK9, MARVELD2, MARVELD3, MICALL2, MPDZ, MPP4, MSN, MYH10, MYH11, MYH14, MYH9, MYL12A, MYL12B, MYL2, MYL6, MYL6B, MYL9, NEDD4, NEDD4L, NF2, NHERF1, OCLN, PALS1, PARD3, PARD6A, PARD6B, PARD6G, PATJ, PCNA, POPDC1, PPP2CA, PPP2CB, PPP2R1A, PPP2R1B, PPP2R2A, PPP2R2B, PPP2R2C, PPP2R2D, PRKAA1, PRKAA2, PRKAB1, PRKAB2, PRKACA, PRKACB, PRKACG, PRKAG1, PRKAG2, PRKAG3, PRKCE, PRKCI, PRKCZ, RAB13, RAB8A, RAB8B, RAC1, RAP1A, RAP2C, RAPGEF2, RAPGEF6, RDX, RHOA, ROCK1, ROCK2, RUNX1, SCRIB, SRC, STK11, SYMPK, SYNPO, TIAM1, TJAP1, TJP1, TJP2, TJP3, TUBA1A, TUBA1B, TUBA1C, TUBA3C, TUBA3D, TUBA3E, TUBA4A, TUBA8, TUBAL3, VASP, WAS, WHAMM, YBX3
Column: pwac057_suppl_supplementary_table_s4.xlsx-Gene_sets-Unnamed_12
Caption: and Klinefelter syndrome (XXY syndrome; smaller testis/lower testosterone levels) change during aging (Fig. 3F; **Table S4**)  Click here for additional data file

Genes (46): AR, ARID1A, CST11, DAB2, DAXX, DDX17, DDX5, EP300, FKBP4, FOXH1, FOXP1, HDAC1, HDAC6, HEYL, KDM1A, KDM3A, KDM4C, KDM5D, NCOR1, NCOR2, NKX3-1, NODAL, PARK7, PHB1, PIAS2, PKN1, PLPP1, PMEPA1, PRMT2, RHOA, RHOXF1, RNF14, RNF6, RWDD1, SAFB2, SCGB2A1, SCGB2A2, SFRP1, SIRT1, SMARCA4, TCF21, TMF1, TRIM68, UBE3A, ZBTB7A, ZMIZ1
Column: pwac057_suppl_supplementary_table_s4.xlsx-Gene_sets-Unnamed_13
Caption: and Klinefelter syndrome (XXY syndrome; smaller testis/lower testosterone levels) change during aging (Fig. 3F; **Table S4**)  Click here for additional data file

Genes (41): AR, AVP, BAD, BGLAP, CA9, CALR, CBL, CFLAR, EDN1, ELK1, EPO, GBA1, GPI, HMGCS2, HOXA10, HOXA11, HOXA13, HOXB13, HOXD13, HSF1, IGF1R, MSN, MSTN, MTAP, MYC, NASP, NCOA4, NKX3-1, NQO1, PSPH, ROCK2, RPS6KB1, RWDD1, SIRT1, SPP1, SRD5A1, SRD5A2, TBXA2R, THBS1, TSPO, XRN1
Column: pwac057_suppl_supplementary_table_s4.xlsx-Gene_sets-Unnamed_14
Caption: and Klinefelter syndrome (XXY syndrome; smaller testis/lower testosterone levels) change during aging (Fig. 3F; **Table S4**)  Click here for additional data file

Genes (170): APC, APC2, APCDD1, APCDD1L, AXIN1, AXIN2, BAMBI, BTRC, CACYBP, CAMK2A, CAMK2B, CAMK2D, CAMK2G, CBY1, CCDC88C, CCN4, CCND1, CCND2, CCND3, CER1, CHD8, CREBBP, CSNK1A1, CSNK1A1L, CSNK1E, CSNK2A1, CSNK2A2, CSNK2A3, CSNK2B, CTBP1, CTBP2, CTNNB1, CTNNBIP1, CTNND2, CUL1, CXXC4, DAAM1, DAAM2, DKK1, DKK2, DKK4, DVL1, DVL2, DVL3, EP300, FBXW11, FOSL1, FRAT1, FRAT2, FRZB, FZD1, FZD10, FZD2, FZD3, FZD4, FZD5, FZD6, FZD7, FZD8, FZD9, GPC4, GSK3B, INVS, JUN, LEF1, LGR4, LGR5, LGR6, LRP5, LRP6, MAP3K7, MAPK10, MAPK8, MAPK9, MMP7, MYC, NFATC1, NFATC2, NFATC3, NFATC4, NKD1, NKD2, NLK, NOTUM, PLCB1, PLCB2, PLCB3, PLCB4, PORCN, PPARD, PPP3CA, PPP3CB, PPP3CC, PPP3R1, PPP3R2, PRICKLE1, PRICKLE2, PRICKLE3, PRICKLE4, PRKACA, PRKACB, PRKACG, PRKCA, PRKCB, PRKCG, PSEN1, RAC1, RAC2, RAC3, RBX1, RHOA, RNF43, ROCK2, ROR1, ROR2, RSPO1, RSPO2, RSPO3, RSPO4, RUVBL1, RYK, SENP2, SERPINF1, SFRP1, SFRP2, SFRP4, SFRP5, SIAH1, SKP1, SMAD3, SMAD4, SOST, SOX17, TBL1X, TBL1XR1, TBL1Y, TCF7, TCF7L1, TCF7L2, TLE1, TLE2, TLE3, TLE4, TLE6, TLE7, TP53, TPTEP2-CSNK1E, VANGL1, VANGL2, WIF1, WNT1, WNT10A, WNT10B, WNT11, WNT16, WNT2, WNT2B, WNT3, WNT3A, WNT4, WNT5A, WNT5B, WNT6, WNT7A, WNT7B, WNT8A, WNT8B, WNT9A, WNT9B, ZNRF3
Column: pwac057_suppl_supplementary_table_s4.xlsx-Gene_sets-Unnamed_15
Caption: and Klinefelter syndrome (XXY syndrome; smaller testis/lower testosterone levels) change during aging (Fig. 3F; **Table S4**)  Click here for additional data file

Genes (31): ACTN4, AKR1C3, ALDH1A2, ASXL1, CALR, CNOT1, CRKL, CTBP2, CYP26A1, CYP26B1, CYP26C1, DHRS3, ESRRG, EZH2, KLF2, NR1H2, NR2C1, PML, PPARG, PRAME, PTF1A, RARA, RARB, RARG, RXRA, RXRB, RXRG, SNW1, TBX1, TRIM16, ZNF536
Column: pwac057_suppl_supplementary_table_s4.xlsx-Gene_sets-Unnamed_16
Caption: and Klinefelter syndrome (XXY syndrome; smaller testis/lower testosterone levels) change during aging (Fig. 3F; **Table S4**)  Click here for additional data file

Genes (48): ACSS3, AKAP12, APPL2, ARAP2, ARMH4, CARMIL1, CDH23, CTNNA2, DDX24, ERBB4, ESR2, EXOC6, FHOD3, GLB1L3, GPC5, KCNK13, KIAA1217, KIAA1958, KIF21A, LAMA1, LMBR1, MAP1B, MME, MTCL1, MTHFD1L, MYO10, MYO6, NAV1, NCOA2, PRKD1, REEP1, SCD5, SEMA3C, SEPTIN6, SHTN1, SLAIN1, SMC6, SYNE2, TANC2, TBC1D4, TBC1D8, TBL1X, TBX22, TENM3, TJP1, TOX, TRPM3, WIPF3
Column: pwac057_suppl_supplementary_table_s4.xlsx-Gene_sets-Unnamed_17
Caption: and Klinefelter syndrome (XXY syndrome; smaller testis/lower testosterone levels) change during aging (Fig. 3F; **Table S4**)  Click here for additional data file

Genes (21): AASS, ATP2B4, DISP1, DNAJC13, DTNA, FXYD6, FYN, GAS2, KCNH2, LMO7, LRCH1, MEF2C, NOTCH2, RAB6A, RAD21, RDX, RRAS2, RWDD3, STK38L, TOX, USP37
Column: pwac057_suppl_supplementary_table_s4.xlsx-Gene_sets-Unnamed_18
Caption: and Klinefelter syndrome (XXY syndrome; smaller testis/lower testosterone levels) change during aging (Fig. 3F; **Table S4**)  Click here for additional data file

Genes (1904): A2M, AAK1, ABAT, ABCA1, ABCA8, ABCB1, ABCB11, ABCC1, ABCC4, ABCC5, ABCC9, ABI3BP, ABLIM3, ACE2, ACO1, ACP7, ACSM1, ACSM3, ACSS3, ACTA2, ACTG2, ACTN4, ACTR3B, ADAM10, ADAM11, ADAM12, ADAM18, ADAM2, ADAM23, ADAM32, ADAM9, ADAMTS1, ADAMTS12, ADAMTS19, ADAMTS2, ADAMTS3, ADAMTS4, ADAMTS9, ADAMTSL3, ADARB1, ADCY3, ADCY4, ADCY5, ADCY6, ADGB, ADGRB3, ADGRD2, ADGRE5, ADGRF5, ADGRL2, ADGRL3, ADGRL4, ADIRF, AFAP1L1, AFDN, AFF1, AFF2, AFF3, AGAP1, AGBL4, AGK, AGL, AGPAT3, AGPAT5, AGTPBP1, AHNAK, AIG1, AK9, AKAP12, AKAP6, AKNAD1, AKR1C3, AKR1D1, AKT2, ALAS1, ALDH1A1, ALDH1A2, ALKBH3, ALOX5, ALPK3, AMOTL1, AMPH, ANGPT1, ANK2, ANKDD1B, ANKRD31, ANKRD62, ANKS1B, ANO1, ANO10, ANO2, ANO3, ANO4, ANO5, ANO6, ANTXR1, ANTXR2, ANXA3, ANXA4, AOX1, APBA1, APBB2, APP, APPBP2, APPL2, ARAP2, ARAP3, ARGLU1, ARHGAP10, ARHGAP15, ARHGAP18, ARHGAP20, ARHGAP21, ARHGAP22, ARHGAP24, ARHGAP26, ARHGAP29, ARHGAP31, ARHGAP42, ARHGAP44, ARHGAP5, ARHGAP6, ARHGEF12, ARHGEF15, ARHGEF17, ARHGEF3, ARHGEF6, ARHGEF7, ARID1B, ARID5B, ARK2C, ARL15, ARMH4, ARNT2, ART3, ASAP1, ASAP3, ASH2L, ASPH, ASRGL1, ASTN2, ASZ1, ATAD2B, ATF1, ATF4, ATF7IP2, ATG10, ATP10A, ATP10D, ATP11A, ATP13A3, ATP1A4, ATP6V1G1, ATP8A1, ATRN, ATRX, ATXN2, ATXN7L3, AUTS2, AVP, B4GALNT3, BACE2, BAG5, BANF2, BBX, BCAM, BCAS3, BCL11A, BCL2, BCL2L2-PABPN1, BHLHE40, BICC1, BICD1, BICDL1, BMAL2, BMP5, BMPR1A, BMPR1B, BMPR2, BNC2, BOC, BOD1L1, BPIFB1, BRCA2, BRDT, BRINP1, BRWD3, BTN3A2, BUD23, C10orf120, C12orf42, C12orf56, C14orf39, C16orf78, C18orf63, C19orf44, C1QTNF7, C1orf105, C1orf141, C1orf167, C1orf94, C20orf173, C20orf96, C2CD2, C2orf92, C4orf17, C6orf163, C7, C8orf89, CACHD1, CACNA1B, CACNA1C, CACNA1D, CACNA1H, CACNA2D1, CACNA2D3, CACNB2, CADM1, CADM2, CADPS, CAGE1, CALCOCO1, CALCOCO2, CALCRL, CALD1, CALN1, CAMK1D, CAMK2D, CAMK2G, CAMKMT, CAND2, CAP2, CAPN11, CARMIL1, CASK, CASP10, CATSPER3, CATSPER4, CATSPERT, CCBE1, CCDC102B, CCDC141, CCDC146, CCDC148, CCDC150, CCDC158, CCDC159, CCDC170, CCDC171, CCDC178, CCDC18, CCDC185, CCDC192, CCDC27, CCDC3, CCDC30, CCDC33, CCDC38, CCDC60, CCDC63, CCDC7, CCDC73, CCDC80, CCDC83, CCDC88A, CCDC88C, CCDC91, CCL28, CCM2L, CCN5, CCNY, CCP110, CCSER1, CCT6B, CD34, CD36, CD44, CD74, CD86, CD96, CD99, CDC20B, CDC34, CDH2, CDH20, CDH22, CDH23, CDH4, CDH5, CDH6, CDK17, CDK2AP1, CDK6, CDRT4, CECR2, CELF2, CELSR3, CEMIP2, CENPF, CENPP, CEP126, CEP128, CEP152, CEP170, CEP295, CEP83, CERS6, CFAP100, CFAP157, CFAP161, CFAP221, CFAP299, CFAP43, CFAP46, CFAP52, CFAP54, CFAP58, CFAP61, CFAP74, CFAP96, CFLAR, CHD5, CHMP1A, CHRNE, CHSY3, CIB2, CIB4, CIT, CLCA4, CLCN2, CLCN5, CLDN11, CLGN, CLIC4, CLK3, CLMN, CLMP, CLRN1, CLSPN, CLSTN2, CLTCL1, CLYBL, CMTR1, CNBD1, CNKSR3, CNN1, CNNM2, CNOT10, CNTD1, CNTLN, CNTNAP2, CNTNAP5, COA8, COBLL1, COL11A2, COL14A1, COL1A1, COL1A2, COL21A1, COL24A1, COL25A1, COL27A1, COL3A1, COL4A1, COL4A2, COL4A3, COL4A4, COL4A5, COL5A1, COL5A2, COL5A3, COL6A2, COL6A3, COL9A1, COLEC12, COMMD1, CORO6, COX4I2, CPA6, CPAP, CPE, CPEB1, CPED1, CPNE4, CPNE5, CPNE8, CPSF6, CRACD, CRB1, CRIM1, CRISP2, CRISPLD2, CRY2, CSGALNACT1, CSMD2, CSRNP1, CSRP1, CTBP2, CTIF, CTNNA2, CTNNA3, CTNNAL1, CTNNB1, CTNND1, CTNND2, CTNS, CTTNBP2, CUX1, CYP17A1, CYP19A1, CYP2E1, CYP7B1, CYTH3, CYYR1, DAAM1, DAAM2, DAB2, DACH1, DAPK1, DAW1, DBF4, DCAF12, DCBLD1, DCBLD2, DCN, DCST1, DCST2, DDB1, DDR2, DDX17, DDX24, DDX5, DEDD2, DENND2A, DEPTOR, DEUP1, DGKE, DGKG, DGKH, DHRS2, DHRS9, DIAPH2, DIP2B, DIP2C, DIPK2B, DISC1, DLG2, DLGAP1, DLGAP2, DMC1, DMD, DMRT1, DNAAF1, DNAAF11, DNAAF4, DNAH2, DNAH3, DNAH6, DNAH7, DNAH8, DNAH9, DNAI1, DNAJB8, DNAJC1, DNAJC18, DNAJC4, DNHD1, DNM3, DNPEP, DOCK1, DOCK10, DOCK11, DOCK2, DOCK4, DOCK5, DOCK6, DOCK8, DOCK9, DOK6, DPEP1, DPP10, DPY19L3, DPYD, DPYSL2, DPYSL3, DRAM1, DRC11L, DRICH1, DSCAM, DSG2, DSTN, DTL, DTNA, DUSP28, DUSP3, DYDC1, DYDC2, DYSF, E4F1, EAF1, EBF1, EBF2, ECRG4, EDIL3, EDNRA, EDNRB, EEPD1, EFCAB11, EFCAB12, EFCAB13, EFCAB3, EFCAB5, EFCAB8, EFNA5, EFNB2, EGFL7, EGFLAM, EGFR, EGLN1, EHD1, EHD4, EIF2B3, EIF4E, EIF4G1, ELAPOR1, ELAVL2, ELAVL3, ELK3, ELL, ELL2, ELMO1, ELP4, EMCN, EML2, EML5, ENG, ENPEP, ENPP1, ENTHD1, ENTREP2, EPAS1, EPB41L2, EPB41L4B, EPHA4, EPHA6, EPHB1, EPN1, EPN2, EPS8, ERBB4, ERCC4, ERG, ERICH3, ERICH6B, ESR1, ESR2, ESRRA, ESYT2, ESYT3, ETNK2, ETS1, ETV6, EVI5, EXOC3L1, EXOC6, EXOC6B, EXOSC3, EXPH5, EXT1, EYA1, EYA4, EYS, F3, F8, FAM107A, FAM135A, FAM135B, FAM13A, FAM161B, FAM169A, FAM171A1, FAM178B, FAM184A, FAM186A, FAM222A, FAM227B, FAM241B, FAM50B, FANK1, FARP1, FAT3, FAT4, FBLIM1, FBLN1, FBLN5, FBN1, FBN2, FBXL7, FBXO31, FBXO32, FBXW10, FCHSD2, FERMT2, FGD5, FGD6, FGF12, FGF13, FGF14, FGF7, FGFR1, FGFR2, FHIP1A, FHIT, FHOD1, FHOD3, FIGN, FILIP1, FKBP5, FLI1, FLNA, FLNB, FLT1, FLVCR2, FMN1, FMNL2, FMO2, FN1, FNBP1L, FNDC3B, FNDC4, FOCAD, FOXO1, FOXP1, FOXP2, FRK, FRMD3, FRMD4A, FRMD4B, FRMD5, FRMPD1, FRMPD4, FRY, FSHR, FSIP1, FSIP2, FSTL4, FUZ, FXYD6, FZD6, GAB1, GABRB2, GABRB3, GABRE, GABRG3, GABRR3, GALNT13, GALNT14, GALNT17, GALNT18, GALNT3, GARIN3, GARRE1, GASK1A, GASK1B, GATA4, GCLC, GCNT2, GDPD4, GEM, GEN1, GET4, GFER, GFOD1, GFOD2, GFPT2, GFRA2, GIGYF2, GIPC2, GLB1L3, GLCCI1, GLI3, GLIPR1L1, GLIPR1L2, GLIS3, GLRA1, GLS, GLT6D1, GLUL, GMDS, GNA14, GNAI2, GNAO1, GNAQ, GNAS, GNG2, GOLGB1, GORASP1, GPC5, GPC6, GPHN, GPR155, GPR176, GRAMD1A, GRAMD1B, GRAMD1C, GRAMD2B, GRB10, GRB14, GREB1L, GRIA4, GRIK5, GRIN3A, GRIP1, GRK5, GRK7, GRM5, GRM8, GSG1, GSG1L, GSN, GSS, GSTA3, GSTCD, GSTM5, GSTO1, GSTO2, GTF2F1, GTSF1L, GUCY1A1, GUCY1A2, GUCY1B1, GUCY2D, GULP1, GZMA, HACD1, HACL1, HADH, HDAC11, HDAC9, HEATR5A, HEATR9, HECW2, HEG1, HELLS, HELZ, HEMGN, HES1, HFM1, HHIP, HIBADH, HIGD1B, HIP1, HIVEP3, HLA-E, HLCS, HLTF, HM13, HMCN1, HMGB1, HMGB4, HMGCS1, HNF1B, HNRNPA2B1, HNRNPH1, HNRNPU, HORMAD1, HORMAD2, HOXB3, HOXC4, HPSE2, HS3ST3A1, HS3ST4, HS6ST2, HS6ST3, HSD17B3, HSF5, HSP90AA1, HSPA4, HSPA4L, HSPG2, HUWE1, ICA1, IDH1, IFI16, IFI27, IGF1, IGF1R, IGF2BP2, IGFBP2, IGFBP5, IGFBP7, IGSF9, IHO1, IKBKG, IKZF2, IL12RB2, IL16, IL1RAPL1, IL1RAPL2, ILK, IMMP2L, IMPA2, INPP4B, INSL3, INSR, INSYN2A, INTS10, IPCEF1, IPO5, IPO8, IQANK1, IQCB1, IQCH, IQCM, IRAG1, IRAK2, IRF1, ISLR2, ITFG1, ITGA1, ITGA6, ITGA7, ITGA8, ITGA9, ITGB1, ITGB8, ITIH5, ITPK1, ITPKB, ITPR1, ITPR3, ITPRID2, JADE3, JAG1, JAM2, JPH2, KALRN, KANK1, KANK2, KANK3, KAT6A, KAT6B, KAT8, KATNAL2, KATNBL1, KAZN, KCNAB1, KCNC2, KCND3, KCNG3, KCNH1, KCNH8, KCNIP1, KCNJ3, KCNJ8, KCNK13, KCNMA1, KCNN3, KCNQ1, KCNQ2, KCNQ3, KCNT2, KCNU1, KCTD19, KDM5B, KDM6A, KDM7A, KHDRBS3, KIAA1210, KIAA1217, KIAA1958, KIDINS220, KIF13A, KIF13B, KIF21A, KIF21B, KIF5C, KIF6, KITLG, KIZ, KLB, KLF11, KLF12, KLHL4, KLHL7, KNG1, KNL1, KPNA6, KSR1, KTN1, LAMA1, LAMA2, LAMA3, LAMA4, LAMB1, LAMC1, LAMC3, LAPTM4B, LARP1B, LDB2, LDB3, LDHC, LDLRAD3, LDLRAD4, LEMD1, LGALS8, LGR6, LHFPL6, LIMCH1, LIMS2, LIPA, LMBR1, LMNTD1, LMOD1, LNPK, LPCAT2, LPGAT1, LPL, LPP, LRBA, LRCH1, LRFN5, LRMDA, LRP1, LRP8, LRRC19, LRRC28, LRRC36, LRRC41, LRRC52, LRRC72, LRRFIP1, LRRIQ1, LRRIQ3, LRRK2, LRTM3, LSAMP, LSM14B, LTBP1, LTBP4, LTN1, LUC7L3, LUZP2, LVRN, MACROH2A1, MADD, MAFG, MAGI1, MAGI2, MALRD1, MAMDC2, MAML2, MAML3, MAMLD1, MAN1A1, MAN2A1, MAOB, MAP1B, MAP1LC3A, MAP2, MAP2K2, MAP3K15, MAP3K20, MAP3K21, MAP7, MAPK10, MAPK3, MAPK4, MAPRE2, MARCHF1, MARCHF11, MARCKSL1, MARK1, MARK4, MAST4, MATCAP1, MATN2, MAX, MBNL1, MBNL2, MBNL3, MBOAT1, MBOAT2, MCAM, MCF2, MCF2L, MCFD2, MCTP1, MCTP2, MDC1, MDGA1, MDGA2, ME1, MECOM, MED12L, MEF2A, MEF2C, MEI1, MEIKIN, MEIOB, MEIS1, MEIS2, MERTK, METTL15, METTL25B, MEX3B, MFAP3L, MFF, MFGE8, MGAM2, MGAT4C, MGAT4D, MGMT, MICAL2, MICU1, MIDEAS, MIEF1, MINDY2, MKI67, MKRN2, MLLT10, MLLT3, MME, MMP20, MORC1, MORF4L1, MORN3, MOSPD3, MOV10L1, MPP7, MPPED2, MRC1, MRO, MROH5, MROH9, MRPS5, MRTFA, MRTFB, MSI2, MSRB3, MTCH2, MTCL1, MTHFD1L, MTSS1, MTUS1, MTUS2, MYH10, MYH11, MYH7B, MYH9, MYL9, MYLK, MYO10, MYO15A, MYO18B, MYO1B, MYO1D, MYO1E, MYO3B, MYO5B, MYO6, MYO9B, MYOCD, MYOF, MYOM1, MYOM3, MYPN, MYRIP, NAA35, NAALADL2, NABP2, NARS2, NASP, NAV1, NAV2, NAV3, NBEAL1, NCAM2, NCDN, NCK1, NCKAP5, NCOA2, NCOA7, NCOR2, NDE1, NDFIP1, NDRG4, NDUFA9, NEBL, NECAB1, NEDD4, NEGR1, NEK10, NEK11, NEK7, NELL1, NET1, NETO1, NETO2, NEU3, NEURL1, NEURL1B, NFIA, NFIB, NFIC, NFKBIA, NFKBIB, NHS, NHSL1, NIBAN1, NIBAN3, NID1, NISCH, NKAIN2, NKAIN3, NKX6-1, NLGN1, NLRC5, NME7, NMNAT3, NOAZFP, NOL4, NOL4L, NOS1, NOS1AP, NOSTRIN, NOTCH3, NOVA1, NPAS2, NPC1L1, NPHP1, NPHS1, NPPA, NR1H3, NR2F2, NR3C2, NR4A1, NR5A2, NRBP1, NRCAM, NRG1, NRG3, NRK, NRP1, NRXN1, NRXN2, NRXN3, NSD2, NSUN7, NT5M, NTM, NTN1, NTN4, NTRK3, NUAK1, NUBPL, NUCLEOLIN, NUDT16, NUP210L, NUP50, NXN, NXNL2, OBSL1, OCA2, ODF1, OGN, OGT, OIP5, OLFM2, OMD, OPCML, OPHN1, OSBPL5, OSMR, OVCH1, P2RX1, P2RX3, P3H2, PABIR2, PABPC4, PACRG, PACS1, PACSIN2, PAG1, PALLD, PALM2AKAP2, PAPSS1, PAPSS2, PARD3, PARM1, PARP9, PARVA, PAWR, PAX3, PAX5, PAX7, PBX3, PCBP3, PCBP4, PCCB, PCDH7, PCDH9, PCLO, PCNX2, PCSK6, PDCD4, PDCD6, PDE1A, PDE1C, PDE2A, PDE3A, PDE3B, PDE4A, PDE4D, PDE5A, PDE7B, PDGFC, PDGFD, PDGFRA, PDGFRB, PDIA5, PDLIM3, PDLIM5, PDLIM7, PDSS1, PDXDC1, PDZD2, PDZRN3, PEAR1, PEBP4, PECAM1, PEG3, PELI2, PEMT, PER1, PER3, PFKFB2, PFKFB4, PFKP, PFN3, PGAP6, PGBD5, PGM5, PHACTR1, PHACTR2, PHC2, PHF14, PHLDB1, PHLDB2, PHLDB3, PHOSPHO1, PHYHIPL, PI15, PI16, PI4K2A, PIBF1, PID1, PIEZO2, PIGB, PIK3C2A, PIK3C2G, PIK3R1, PIK3R3, PIK3R6, PIR, PITPNC1, PIWIL1, PIWIL2, PKD1L1, PKD2, PKN2, PKP4, PLA2G4A, PLA2R1, PLAAT5, PLAGL1, PLCB1, PLCB4, PLCD4, PLCE1, PLCH1, PLCL1, PLCXD3, PLCZ1, PLD1, PLD5, PLEKHA2, PLEKHA6, PLEKHG1, PLEKHO1, PLS3, PLSCR2, PLSCR4, PLXDC2, PLXNA4, PLXNC1, PMEPA1, PMFBP1, PMP22, PNISR, PNKP, PODXL, POLN, POU6F2, PPARG, PPFIA2, PPFIBP1, PPFIBP2, PPM1K, PPM1L, PPP1R11, PPP1R12A, PPP1R12B, PPP1R16B, PPP1R9A, PPP2CB, PPP2R2B, PPP3CA, PPP4R4, PRAME, PRDM15, PREX2, PRICKLE1, PRICKLE2, PRICKLE3, PRKAR2B, PRKCA, PRKCB, PRKCE, PRKCH, PRKD1, PRKG1, PRM2, PRMT8, PROM1, PRPS2, PRRX1, PRSS37, PRTFDC1, PSD, PSMA1, PSMA7, PSMD14, PTBP3, PTCH1, PTCH2, PTEN, PTGER3, PTH1R, PTPN12, PTPN13, PTPN20, PTPN22, PTPN3, PTPRB, PTPRD, PTPRG, PTPRK, PTPRM, PTPRN2, PTPRT, PWWP2B, PXDNL, RAB20, RAB31, RABEP2, RAD51AP2, RAD51B, RAI14, RANBP17, RANGAP1, RAPGEF2, RAPGEF4, RAPGEF5, RARA, RASGRF2, RASIP1, RASL12, RB1, RBBP6, RBBP7, RBFOX1, RBFOX2, RBM41, RBM44, RBMS1, RBMS3, RBP2, RBPMS, RCAN2, RCN1, RCSD1, REDIC1, REEP1, RELN, REPS1, REPS2, RERG, RERGL, RETREG1, REXO5, RFTN1, RFX4, RFX8, RGS12, RGS22, RGS5, RGS6, RGSL1, RHOBTB3, RIMS1, RIMS2, RIN2, RINT1, RIPOR3, RIT2, RMDN2, RNF130, RNF141, RNF150, RNF151, RNF17, RNF220, RNF24, ROBO1, ROBO2, ROCK1, RORA, RP1, RPS6KA2, RPS6KA5, RRAD, RTN3, RTN4, RTN4RL1, RUBCNL, RUFY3, RUNDC3B, RUNX1T1, RUNX2, RYR2, SANBR, SASH1, SAT1, SCAPER, SCD5, SCMH1, SCML2, SCN7A, SCN9A, SCRT2, SDC2, SDK1, SEC14L1, SEL1L2, SEMA3B, SEMA3C, SEMA5A, SEMA5B, SEMA6A, SEPTIN11, SEPTIN14, SEPTIN6, SEPTIN7, SERINC5, SETBP1, SETX, SEZ6, SFPQ, SGCE, SGCZ, SGIP1, SGK1, SGO2, SGSM1, SH3BGRL, SH3BP2, SH3GL2, SH3GL3, SH3GLB1, SH3PXD2A, SH3PXD2B, SH3RF1, SH3RF2, SH3RF3, SH3TC2, SHANK2, SHC4, SHCBP1L, SHISA9, SHOC1, SHROOM2, SHTN1, SIAH3, SIDT1, SIGLEC1, SIL1, SIMC1, SIRT2, SIRT4, SKAP1, SKAP2, SLAIN1, SLC10A6, SLC10A7, SLC12A1, SLC12A2, SLC12A6, SLC16A4, SLC19A2, SLC1A3, SLC22A3, SLC22A8, SLC23A2, SLC24A3, SLC24A5, SLC25A21, SLC25A25, SLC25A29, SLC25A41, SLC26A7, SLC26A8, SLC27A4, SLC2A13, SLC2A14, SLC35F3, SLC36A3, SLC38A11, SLC38A2, SLC44A5, SLC4A5, SLC4A8, SLC7A2, SLC7A5, SLC8A1, SLC9A9, SLC9B1, SLC9C1, SLC9C2, SLCO2B1, SLCO6A1, SLF2, SLIT1, SLIT2, SLIT3, SMAD1, SMARCA1, SMARCA5, SMC1B, SMC2, SMC3, SMC4, SMC6, SMIM23, SMOC1, SMOC2, SNED1, SNRK, SNRNP70, SNTB1, SNTG1, SNTG2, SNX13, SNX29, SOAT1, SORBS1, SORBS2, SORCS1, SORL1, SOX5, SP100, SP110, SPAG16, SPAG17, SPARC, SPARCL1, SPATA16, SPATA21, SPATA22, SPATA31D1, SPATA31E1, SPATA31F1, SPATA32, SPATA9, SPATS2L, SPDYA, SPECC1, SPEF2, SPEG, SPEM2, SPEM3, SPEN, SPIDR, SPMAP1, SPMIP2, SPMIP3, SPMIP6, SPMIP7, SPMIP9, SPOCK1, SPOCK3, SPON1, SPOP, SPRED2, SPTAN1, SPTBN1, SPTLC2, SPTLC3, SRBD1, SRGAP1, SRGAP3, SRPX, SS18, SSBP2, SSC5D, SSMEM1, ST3GAL3, ST6GALNAC2, ST6GALNAC3, ST7, STAC, STAG1, STAG3, STAMBPL1, STARD13, STARD9, STAT4, STAT5B, STAT6, STC1, STK31, STK32B, STK38L, STK39, STON2, STOX2, STRBP, STRC, STRIP2, STXBP5L, SUGCT, SUGP2, SULF2, SUSD4, SUZ12, SV2C, SVOP, SYCP1, SYCP2, SYCP3, SYN2, SYN3, SYNE1, SYNE2, SYNPO2, SYT1, SYT14, SYT16, SYTL4, SYTL5, TACC1, TACC3, TADA1, TAF4B, TAFA4, TAGLN, TANC1, TANC2, TAOK3, TARS3, TBATA, TBC1D16, TBC1D19, TBC1D26, TBC1D28, TBC1D4, TBC1D8, TBK1, TBL1X, TBL1XR1, TBX1, TBX2, TBX22, TCEANC2, TCF4, TCF7L1, TDRD10, TDRD5, TEAD1, TEAD2, TEK, TENM2, TENM3, TEP1, TERB1, TESPA1, TET2, TEX11, TEX15, TEX35, TEX54, TFPI, TGFA, TGFBR2, TGFBR3, THSD1, THSD4, THSD7A, THSD7B, THTPA, TIAM1, TIMP3, TINAGL1, TJP1, TKTL1, TLE3, TLL1, TLN2, TMC5, TMCO5A, TMEM108, TMEM117, TMEM131L, TMEM132B, TMEM132C, TMEM132D, TMEM163, TMEM178B, TMEM181, TMEM192, TMEM205, TMEM244, TMEM245, TMEM260, TMEM72, TMIGD3, TMOD1, TMPRSS12, TMTC1, TMTC2, TNFAIP6, TNFRSF21, TNP2, TNS1, TNS2, TNS3, TOP2A, TOP6BL, TOPAZ1, TOX, TOX2, TP53INP2, TP53TG5, TPD52L1, TPK1, TPM1, TPM2, TPM4, TPRG1, TRABD2B, TRAF4, TRAK1, TRIM17, TRIM22, TRIM36, TRIM42, TRIM58, TRIM9, TRMT9B, TRPM3, TRPS1, TRRAP, TSBP1, TSC22D1, TSHZ1, TSHZ2, TSHZ3, TSPAN1, TSPAN16, TSPAN5, TSPAN7, TSSK3, TSTD2, TTC28, TTC29, TTC39C, TTC7A, TTLL2, TTLL5, TTLL8, TTN, TUBA1A, TUBA8, TVP23A, TXNDC8, TXNIP, UACA, UBA2, UBE2E2, UBE2E3, UBR3, UBXN8, UGDH, UGGT2, ULK4, UNC13C, UNC45B, UNC5D, UNC80, UNK, USP13, USP22, USP3, USP37, USP47, USP50, USP53, USP7, UST, UTRN, VASH2, VAV3, VCAN, VGLL3, VGLL4, VIPR2, VMAC, VRK1, VWA3B, VWA8, VWDE, VWF, WBP2, WDFY2, WDFY4, WDR20, WDR49, WDR62, WDR64, WFDC1, WIPF3, WIZ, WNK3, WNT3, WSB1, WT1, WWTR1, XPNPEP3, XPO1, XPO6, XRRA1, XYLT1, ZAN, ZBBX, ZBTB16, ZBTB32, ZBTB47, ZBTB7C, ZC2HC1B, ZC3H18, ZCWPW1, ZCWPW2, ZDHHC14, ZEB1, ZEB2, ZFAND3, ZFHX2, ZFP36L1, ZFP82, ZFPM2, ZGRF1, ZMYND10, ZMYND8, ZNF133, ZNF165, ZNF175, ZNF20, ZNF248, ZNF280C, ZNF318, ZNF333, ZNF335, ZNF33A, ZNF407, ZNF426, ZNF428, ZNF444, ZNF487, ZNF513, ZNF521, ZNF536, ZNF572, ZNF608, ZNF668, ZNF683, ZNF704, ZNF711, ZNF766, ZNF804A, ZNF827, ZNRF2, ZPBP, ZSCAN12, ZSWIM6
Column: pwac057_suppl_supplementary_table_s1.xlsx-Marker-Marker_genes_of_different_cell_types_identified_in_monkey_testes
Caption: using Wilcoxon Rank Sum test. Marker genes for each cell type are shown in **Table S1**  Click here for additional data file

Paper: PMC10691849 (part 2 of 3)
